Paper: PMC3179154
Source: Rummagene, which extracts columns of genes from supplementary tables. Genes are given as human symbols even where the study used another organism, and not in the table's order.

Column: ijms-12-05080.nxml--Unnamed_0
Caption: and the predicted pIC50 value so as to the dock score were shown in **Table 4**  Chemical structure of newly designed compounds and their predicted pIC50 and the Surflex-dock total-scoresNo.RD1D2D3D4D5D6D7D8D9
Genes (6): DIO3 UBA7 MAB21L3 DIO2 CENPX ACKR2
